Paper: PMC10925519
Gene lists read by software from the paper's tables and supplementary files (Rummagene). Names were converted to human gene symbols, whatever the organism studied; row order is not kept.

Column: OS-16-700.nxml-TABLE_4-Gene_symbol
Genes (23): POSTN, TGFBI, VEGFA, COL5A1, S100A4, COL1A2, LOX, LOXL2, COL3A1, FSTL1, LUM, SPP1, COL6A1, SERPINH1, THY1, VCAN, PLOD2, COL5A2, COL15A1, FGF2, MMP13, LTBP1, COL1A1

Column: OS-16-700.nxml-TABLE_5-Gene_symbol
Genes (10): HIF1A, VEGFA, PTK2, CTNNB1, ITGB1, EGFR, PECAM1, KDR, CD44, FN1
